Paper: PMC12062294
Gene lists read by software from the paper's tables and supplementary files (Rummagene). Names were converted to human gene symbols, whatever the organism studied; row order is not kept.

Column: 41467_2025_59310_MOESM4_ESM.xlsx-Figure_5-Figure_5
Genes (27): ACADL, ATP5ME, ATP5PB, COX6C, COX7A2, CS, DLST, FH, FOXRED1, GLUD1, HK2, IDH2, IDH3G, NDUFA13, NDUFA5, NDUFB7, NDUFB9, NDUFC2, NDUFS2, PDHA1, SDHA, SDHB, SURF1, UQCRB, UQCRC2, UQCRFS1, UQCRH

Column: 41467_2025_59310_MOESM4_ESM.xlsx-Figure_5-Unnamed_11
Genes (14): CAT, CCS, FAM120A, GCLC, GGCT, GLS, GPX3, GSTO1, HAGH, ROS1, SOD2, TXN, TXN2, TXNRD1

Column: 41467_2025_59310_MOESM4_ESM.xlsx-Supplementary_Figure_5-Unnamed_1
Genes (10): DGUOK, FECH, GGH, MTHFS, PSPH, PTS, QDPR, TFAM, TFRC, VDAC1
